Paper: PMC9664128
Source: Rummagene, which extracts columns of genes from supplementary tables. Genes are given as human symbols even where the study used another organism, and not in the table's order.

Column: gutjnl-2021-325753.nxml--Gene
Caption: by the ∆∆CT method using the equation 2(-∆∆CT). Sequences used are summarised in the **table 1**  Primer sequence used for adipose tissue gene expressionACC1ACC2MCC1MCC2PCCAPCCBPCSMVT
Genes (6): MCC, PC, PCCA, PCCB, SLC5A6, USHBP1
